Gene lists read by software from the paper's tables and supplementary files (Rummagene). Names were converted to human gene symbols, whatever the organism studied; row order is not kept.

Genes (17): CD93, ADM, LMTK1, ETS2, SLC45A3, BCL3, ASPRV1, TPST1, GATA2, IL3RA, CFD, CXCL1, ZNF516, ABCG1, BOD1L1, GALNT14, CACNG6
Column: pone.0084002.nxml--Unnamed_2
Caption: study. Genes for confirmation by RT-PCR were randomly selected from the differentially expressed list. **Table 6**  Results of the mRNA expression determined by Q-RT-PCR (with corresponding microarray results shown)ATP5ECACNG6COX7BCOX7CCSTALTFNDUFA4PFDN5RPL34RPS3ASLC45A3

Genes (11): RPL34, SLC45A3, ATP5F1E, COXFA4, LTF, CSTA, COX7C, PFDN5, CACNG6, RPS3A, COX7B
Column: pone.0084002.nxml--Unnamed_0

Paper: PMC3866261
